Gene lists read by software from the paper's tables and supplementary files (Rummagene). Names were converted to human gene symbols, whatever the organism studied; row order is not kept.

Genes (17): CTCF EGR1 ELF1 EP300 ERG FOSL2 FOXA1 FOXA2 GABPA HOXB13 JUN MAX MYC NRF1 SPI1 USF1 USF2
Column: 41598_2025_Article_16891.nxml-Table_3-TF

Genes (18): CEBPA CEBPB CTCF ERG FOXA1 FOXA2 GABPA HNF4A JUN MAZ NRF1 POLR2A RAD21 STAT3 TBP TCF12 TP53 YY1
Column: 41598_2025_Article_16891.nxml-Table_3-TF_1

Genes (1050): ABCA1 ABCB1 ABCC8 ABCC9 ABL1 ACE ACE2 ACHE ACKR1 ACKR2 ACKR3 ACKR4 ACKR5 ACP1 ACTC1 ACVR1 ACVR1B ACVR1C ACVR2A ACVR2B ACVRL1 ADA ADAM17 ADCY10 ADCYAP1 ADCYAP1R1 ADGRE5 ADGRG1 ADGRV1 ADIPOQ ADIPOR1 ADIPOR2 ADM ADORA1 ADORA2A ADORA2B ADORA3 ADRA1A ADRA1D ADRA2A ADRA2B ADRB1 ADRB2 ADRB3 AGER AGRN AGT AGTR1 AGTR2 AHR AIP AKT1 ALB ALK AMFR AMH AMHR2 ANGPT1 ANGPT2 AP2M1 APC APLNR APOA1 APOB APOE APP AR AREG ARNT ARRB1 ARRB2 ASGR2 ATM ATP6AP2 AVPR1A AVPR1B AVPR2 AXL BAIAP2L1 BAX BCL2 BCL2L1 BCR BDKRB1 BDKRB2 BDNF BGLAP BIRC2 BIRC3 BMP2 BMP4 BMP6 BMP7 BMPR1A BMPR1B BMPR2 BRAF BRCA1 BRCA2 BRS3 BTK C17orf107 C3 C3AR1 C5AR1 CACNA1C CACNA1S CALCA CALCR CALCRL CAMK2G CASP1 CASP3 CASP8 CASR CAV1 CBL CCK CCKAR CCKBR CCL11 CCL2 CCL20 CCL3 CCL4 CCL5 CCND1 CCR1 CCR2 CCR3 CCR4 CCR5 CCR6 CCR7 CCR8 CCRL2 CD14 CD163 CD2 CD209 CD244 CD247 CD27 CD274 CD28 CD320 CD36 CD3D CD3E CD3G CD4 CD40 CD40LG CD44 CD46 CD55 CD79A CD80 CD86 CD8A CDC42 CDH1 CDK2 CDK4 CDKL5 CDKN1A CDKN1B CDKN2A CDKN3 CFH CFLAR CFTR CGA CHAT CHRM1 CHRM2 CHRM3 CHRM4 CHRNA1 CHRNA3 CHRNA4 CHRNA5 CHRNA7 CHRNB2 CHRNB4 CHRNE CHUK CLEC12A CLEC4A CLEC4D CLEC4E CLEC4M CLEC6A CLEC7A CMKLR1 CNR1 CNR2 CNTF CNTFR COL1A1 COLEC12 COMT CR1 CR2 CREB1 CREBBP CRH CRHR1 CRHR2 CRLF1 CRP CSF1 CSF1R CSF2 CSF2RA CSF2RB CSF3 CSF3R CSK CTLA4 CTNNA1 CTNNB1 CTSD CUBN CX3CR1 CXADR CXCL1 CXCL10 CXCL12 CXCL8 CXCR1 CXCR2 CXCR3 CXCR4 CXCR5 CXCR6 CYP19A1 CYP1A1 CYP1B1 CYP27B1 CYP2D6 CYP3A4 CYSLTR1 CYSLTR2 DDR1 DDR2 DLG4 DMBT1 DNMT1 DOK7 DRD1 DRD2 DRD3 DRD4 DSP EDAR EDN1 EDN3 EDNRA EDNRB EFNA5 EFNB2 EGF EGFR ENG EP300 EPHA1 EPHA2 EPHA3 EPHA4 EPHA5 EPHA7 EPHA8 EPHB1 EPHB2 EPHB4 EPHB6 EPO EPOR EPS15 ERBB2 ERBB3 ERBB4 ESR1 ESR2 ESRRA ESRRB F2 F2R F2RL1 F2RL2 F2RL3 F3 FADD FAS FASLG FBN1 FCAR FCER1A FCER1G FCER2 FCGR1A FCGR2A FCGR2B FCGR3A FCGR3B FCGRT FFAR1 FFAR2 FFAR4 FGF1 FGF2 FGF7 FGF8 FGFR1 FGFR2 FGFR3 FGFR4 FKBP5 FLNA FLT1 FLT3 FLT4 FN1 FOLR1 FOS FPR1 FPR2 FPR3 FRS2 FSHR FUS FYN FZD4 GAB1 GABARAP GABBR1 GABBR2 GABRA1 GABRA2 GABRA3 GABRA4 GABRA5 GABRB1 GABRB2 GABRB3 GABRD GABRG1 GABRG2 GABRG3 GABRP GABRR1 GABRR2 GAL GALR1 GALR2 GALR3 GBA1 GCG GCGR GDNF GFRA1 GH1 GHR GHRH GHRHR GHRL GHSR GIPR GJB2 GLP1R GLP2R GLRA1 GLRB GNAI1 GNAQ GNAS GNRH1 GNRHR GP1BA GP6 GPBAR1 GPER1 GPHN GPR37 GPR55 GPRC6A GRB10 GRB2 GRIA1 GRIA2 GRIA3 GRIA4 GRIK2 GRIK4 GRIK5 GRIN1 GRIN2A GRIN2B GRIN2C GRIN2D GRIN3A GRIN3B GRIP1 GRK2 GRK3 GRK4 GRK5 GRK6 GRM1 GRM2 GRM3 GRM4 GRM5 GRM6 GRM7 GRM8 GRN GRP GRPR GSK3B GUCY2C HAVCR1 HAVCR2 HBEGF HCAR2 HCRT HCRTR1 HCRTR2 HDAC1 HFE HGF HIF1A HLA-A HLA-B HLA-C HLA-DQB1 HLA-DRB1 HLA-E HLA-G HMGB1 HMGCR HNF4A HRAS HRH1 HRH2 HRH3 HRH4 HSP90AA1 HSPA4 HSPG2 HTR1A HTR1B HTR1D HTR2A HTR2B HTR2C HTR3A HTR3B HTR4 HTR6 HTR7 ICAM1 IFIH1 IFNA1 IFNAR1 IFNAR2 IFNB1 IFNG IFNGR1 IFNGR2 IFNLR1 IGF1 IGF1R IGF2 IGF2R IGFBP1 IGFBP3 IKBKB IKBKG IL10 IL10RA IL10RB IL11 IL11RA IL12B IL12RB1 IL12RB2 IL13 IL13RA1 IL13RA2 IL15 IL15RA IL17A IL17RA IL18 IL18R1 IL18RAP IL1A IL1B IL1R1 IL1R2 IL1RAP IL1RAPL2 IL1RN IL2 IL21R IL22RA1 IL22RA2 IL23R IL2RA IL2RB IL2RG IL3 IL31RA IL33R IL36R IL3RA IL4 IL4R IL5 IL5RA IL6 IL6R IL6ST IL7 IL7R INS INSR INSRR IRAK1 IRAK2 IRAK3 IRAK4 IRF3 IRS1 IRS2 ITCH ITGA2 ITGA2B ITGA3 ITGA4 ITGA5 ITGAM ITGAV ITGB1 ITGB2 ITGB3 ITPR1 ITPR2 ITPR3 JAK1 JAK2 JAK3 JUN JUP KCNJ11 KCNQ1 KDR KIR2DL1 KIR2DL2 KIR2DL3 KIR2DL4 KIR2DS1 KIR2DS2 KIR2DS4 KIR3DL1 KIR3DL2 KIR3DS1 KISS1R KIT KITLG KLK3 KLRB1 KLRC1 KLRC2 KLRD1 KLRK1 KNG1 KRAS LAIR1 LBP LBR LCK LDLR LDLRAP1 LEP LEPR LGALS3 LGR4 LGR5 LGR6 LHCGR LIF LIFR LILRB1 LILRB2 LILRB3 LMNA LPAR1 LPAR2 LPAR3 LPAR6 LPL LRP1 LRP2 LRP5 LRP6 LRP8 LRPAP1 LTA LTB4R LTBR LY96 LYN LYVE1 M6PR MAP2K1 MAP3K7 MAPK1 MAPK10 MAPK14 MAPK3 MAPK8 MAPT MARCO MBL2 MC1R MC2R MC3R MC4R MC5R MCHR1 MCHR2 MDM2 MECP2 MED1 MERTK MET MINK1 MKI67 MLNR MMP1 MMP2 MMP9 MPL MRC1 MRC2 MRGPRX1 MS4A2 MSR1 MST1R MTNR1A MTOR MUC1 MUSK MYC MYD88 MYH7 NCAM1 NCOA1 NCOA2 NCOA3 NCOA6 NCOR1 NCOR2 NCR1 NCR2 NCR3 NECTIN1 NFKB1 NFKBIA NGF NGFR NLRP3 NMUR1 NOD1 NOD2 NODAL NOS2 NOS3 NOTCH1 NOTCH2 NOTCH3 NOTCH4 NPPA NPPB NPR1 NPR2 NPR3 NPY NPY1R NPY2R NPY4R NPY5R NR0B1 NR0B2 NR1D1 NR1H2 NR1H3 NR1H4 NR1I2 NR1I3 NR2C1 NR2C2 NR2E1 NR2E3 NR2F1 NR2F2 NR3C1 NR3C2 NR4A1 NR4A2 NR5A1 NR5A2 NR6A1 NRG1 NRIP1 NRP1 NRP2 NRXN1 NTF3 NTRK1 NTRK2 NTRK3 NTS NTSR1 OLR1 OPRD1 OPRK1 OPRL1 OPRM1 OPTN OR1E1 OR51E2 ORC1 ORC2 ORC3 ORC4 ORC5 ORC6 OSM OSMR OXER1 OXT OXTR P2RX1 P2RX2 P2RX3 P2RX7 P2RY1 P2RY11 P2RY12 P2RY14 P2RY2 P2RY4 P2RY6 PARP1 PCNA PCSK9 PDCD1 PDGFB PDGFRA PDGFRB PDYN PEX5 PGLYRP1 PGLYRP2 PGLYRP3 PGLYRP4 PGR PGRMC1 PIGR PIK3CA PIK3CB PIK3CG PIK3R1 PLA2R1 PLAT PLAU PLAUR PLCB1 PLCG1 PNOC POMC PPARA PPARD PPARG PPARGC1A PRKACA PRKAG2 PRKCA PRKCB PRKCD PRL PRLHR PRLR PROCR PROKR2 PRPH2 PSEN1 PSEN2 PTAFR PTCH1 PTEN PTGDR PTGDR2 PTGER2 PTGER3 PTGER4 PTGFR PTGIR PTGS2 PTH PTH1R PTH2R PTHLH PTK2 PTK2B PTPN1 PTPN11 PTPN2 PTPN22 PTPN3 PTPN6 PTPRA PTPRC PTPRF PTPRJ PTPRS PTPRT PTPRU PTPRZ1 PVR PYY RAC1 RACK1 RAF1 RAG1 RAMP1 RAMP2 RAMP3 RAPSN RARA RARB RARG RARS1 RB1 RELA RELN REN RET RHO RHOA RIGI RIPK1 RIPK2 RIPK3 ROR1 ROR2 RORA RORC RPS27A RPSA RTN4R RXFP1 RXFP4 RXRA RXRB RXRG RYR1 RYR2 S1PR1 S1PR3 S1PR4 SAG SCARB1 SCARB2 SCN1A SCN5A SCT SCTR SELE SELL SELP SERPINE1 SHBG SHC1 SHH SIGMAR1 SIRPA SLC2A1 SLC6A3 SLC6A4 SMAD1 SMAD2 SMAD3 SMAD4 SMAD7 SMARCA4 SMARCD1 SMO SNAP25 SNCA SOCS1 SOCS3 SOD1 SORL1 SORT1 SOS1 SP1 SPP1 SQSTM1 SRA1 SRC SRP14 SRP19 SRP54 SRP68 SRP72 SRP9 SRPRA SRPRB SSRP1 SST SSTR1 SSTR2 SSTR3 STAT1 STAT3 STAT5A STAT5B STAT6 STON1-GTF2A1L STXBP1 SYK TAAR1 TAC1 TACR1 TACR2 TACR3 TARDBP TAS1R3 TAS2R14 TAS2R16 TAS2R38 TBK1 TBXA2R TEK TERT TF TFAP2A TFR2 TFRC TG TGFA TGFB1 TGFB2 TGFB3 TGFBR1 TGFBR2 TGFBR3 TH THBD THBS1 THPO THRA THRB TICAM1 TIE1 TIRAP TLR1 TLR10 TLR2 TLR3 TLR4 TLR5 TLR6 TLR7 TLR8 TLR9 TNF TNFRSF10A TNFRSF10B TNFRSF10C TNFRSF10D TNFRSF11A TNFRSF11B TNFRSF13B TNFRSF13C TNFRSF14 TNFRSF18 TNFRSF1A TNFRSF1B TNFRSF4 TNFRSF6B TNFRSF8 TNFRSF9 TNFSF10 TNFSF11 TNFSF13B TOLLIP TP53 TP63 TRA TRADD TRAF1 TRAF2 TRAF3 TRAF5 TRAF6 TRB TREM1 TREM2 TRHR TRPA1 TRPC1 TRPC3 TRPC6 TRPV1 TRPV4 TSHR TSPO TTN TYK2 TYRO3 TYROBP UBC UTS2R VAV1 VCAM1 VCP VDR VEGFA VEGFC VIM VIP VIPR1 VIPR2 VLDLR VTN VWF WNT1 WNT5A WT1 XCR1 XIAP XPA XPC ZAP70
Column: 41598_2025_16891_MOESM3_ESM.csv--Gene_Symbol

Genes (98): ACE ACKR5 ADA ADIPOR1 ADRA1A ADRB1 ADRB2 AGTR2 AKT1 ANGPT1 APP BAX BCL2L1 BDKRB1 BMP4 BTK CCND1 CCR1 CD320 CD86 CDK2 CXADR CXCR4 EPHA4 EPHB1 ESR1 F2 FFAR2 FLT3 FRS2 GH1 GHR GIPR GNAQ GRIN2A GRIN2B HGF HTR3A HTR4 HTR7 IGF1R IL1R2 IL5RA IRAK4 ITCH ITGA3 ITGAV ITPR1 ITPR2 LPAR1 MDM2 MECP2 MTNR1A MYD88 NCOA2 NCOR1 NFKBIA NLRP3 NOTCH3 NPY NR2E3 NR6A1 NRG1 OPTN ORC3 OXTR P2RX2 PGLYRP1 PIK3CG PPARA PPARG PTEN PTGER2 PTGER4 PTGIR RARG RET RIPK2 ROR2 RPS27A SAG SMAD7 SRP19 SST SYK TAC1 TAS2R16 TICAM1 TNFRSF10C TNFRSF14 TNFRSF8 TNFRSF9 TNFSF11 TP63 TRPV4 TYRO3 VEGFC WNT1
Column: 41598_2025_16891_MOESM4_ESM.csv--Group

Paper: PMC12378206
